Gene lists read by software from the paper's tables and supplementary files (Rummagene). Names were converted to human gene symbols, whatever the organism studied; row order is not kept.

Genes (8): C2 C3 C4A C5 C6 DIO2 DIO3 F2
Column: ijms-18-01104.nxml--Unnamed_0
Caption: stages of NGCs material development [37]. Four conduit formulations C2, C3, C5, and C6 (**Table 1**)  Summary of cross-linked gelatin based hydrogel (cGEL) and cGEL/gelatin formulations used in this studyxcGEL conduitC1C2C3C4C5C6cGEL discD1D2D3cGEL fillerF1F2

Paper: PMC5455012
